Paper: PMC11657290
Gene lists read by software from the paper's tables and supplementary files (Rummagene). Names were converted to human gene symbols, whatever the organism studied; row order is not kept.

Column: 13287_2024_4098_MOESM2_ESM.docx-3-name
Genes (8): BCL2, CD63, CD9, FSHR, HK2, LDHA, PCNA, PKM
